Paper: PMC8338761 (part 1 of 4)
Gene lists read by software from the paper's tables and supplementary files (Rummagene). Names were converted to human gene symbols, whatever the organism studied; row order is not kept.

Column: NIHMS1703002-supplement-Supplementary_Tables.xlsx-Table_S5-Unnamed_6
Caption: clinically and histopathologically unremarkable donors of both sexes across fetal development (Fig. 1b and **Supplementary Tables 1**)
Genes (19): IPO5, RFX4, ACAA2, TRIM37, TANC2, FAM3C, H2AC17, JAKMIP1, RPL5, BUB1, STARD9, BCL2L2-PABPN1, CELSR1, PGM5, NTN1, PLPP3, COL1A1, HDGF, ZNF595

Column: NIHMS1703002-supplement-Supplementary_Tables.xlsx-Table_S5-Unnamed_7
Caption: clinically and histopathologically unremarkable donors of both sexes across fetal development (Fig. 1b and **Supplementary Tables 1**)
Genes (18): ASAP3, EFHD1, ZNF22, ZNF486, RPL19, H2BC17, NUSAP1, CYP4X1, SCN2A, RPL17, SP3, NID1, ASAP1, KLHL11, HEPACAM, SFRP1, DLD, FRYL

Column: NIHMS1703002-supplement-Supplementary_Tables.xlsx-Table_S5-Unnamed_8
Caption: clinically and histopathologically unremarkable donors of both sexes across fetal development (Fig. 1b and **Supplementary Tables 1**)
Genes (18): RPL10A, H2BC12, CEP95, ACSL4, POLD2, ALG2, YAP1, ATL1, CDCA2, MLLT3, RORA, EDNRB, FOXC1, PRKD1, ACSS1, PABPN1, RPL17-C18orf32, UBA2

Column: NIHMS1703002-supplement-Supplementary_Tables.xlsx-Table_S5-Unnamed_9
Caption: clinically and histopathologically unremarkable donors of both sexes across fetal development (Fig. 1b and **Supplementary Tables 1**)
Genes (19): TPX2, RARRES2, PCBP3, DCN, CA8, ZBED6, SPTLC1, GNAL, RPS6, NUP155, RPL39, LMX1A, PCNP, DLAT, HNRNPR, H2BC13, TIMM8A, TRIM9, TESK1

Column: NIHMS1703002-supplement-Supplementary_Tables.xlsx-Table_S5-Unnamed_10
Caption: clinically and histopathologically unremarkable donors of both sexes across fetal development (Fig. 1b and **Supplementary Tables 1**)
Genes (18): RPS23, RAB26, FGD4, CLDN11, PDZD4, KIF2C, MLLT10, LTBP1, NEUROG1, SP1, ZNF737, RPL13A, CD83, PDCD10, TFPI, CDC73, DRG1, GALNT3

Column: NIHMS1703002-supplement-Supplementary_Tables.xlsx-Table_S5-Unnamed_11
Caption: clinically and histopathologically unremarkable donors of both sexes across fetal development (Fig. 1b and **Supplementary Tables 1**)
Genes (18): CEP170B, MRC1, CTR9, SLC12A4, VLDLR, H4C2, ADAMTS6, DMTF1, GLRA1, ZNF813, RPS8, PEX19, PLEKHA7, ITGB4, KAT6A, TACC3, NSG1, GANAB

Column: NIHMS1703002-supplement-Supplementary_Tables.xlsx-Table_S5-Unnamed_12
Caption: clinically and histopathologically unremarkable donors of both sexes across fetal development (Fig. 1b and **Supplementary Tables 1**)
Genes (19): TSC22D4, PLK1, H2AC20, CXCL12, CST3, RPL7, JAM2, MAGEF1, ATP6AP2, CAMSAP3, ARID2, ANO2, KIF4A, LMAN1, SRRM2, ALDH7A1, BMAL1, SET, PCSK9

Column: NIHMS1703002-supplement-Supplementary_Tables.xlsx-Table_S5-Unnamed_13
Caption: clinically and histopathologically unremarkable donors of both sexes across fetal development (Fig. 1b and **Supplementary Tables 1**)
Genes (20): RTN4, TOP2A, CWC22, H2AC16, RYR3, RPS24, COL1A2, NAV1, TPM3, PCARE, CCN2, ZNF100, LRRC42, LTA4H, SGCE, LSM1, SPARCL1, PSAT1, TUT4, SPINT2

Column: NIHMS1703002-supplement-Supplementary_Tables.xlsx-Table_S5-Unnamed_14
Caption: clinically and histopathologically unremarkable donors of both sexes across fetal development (Fig. 1b and **Supplementary Tables 1**)
Genes (19): SMC4, CLCN7, AP3B1, RPL14, DIABLO, SDHB, INHBB, KLHDC8A, H3C6, APOE, RPL26, SLC25A12, BUD13, SPRYD3, COL15A1, GYPC, TRHDE, ANKRD10, PACS1

Column: NIHMS1703002-supplement-Supplementary_Tables.xlsx-Table_S5-Unnamed_15
Caption: clinically and histopathologically unremarkable donors of both sexes across fetal development (Fig. 1b and **Supplementary Tables 1**)
Genes (20): OLIG3, KIF11, SLC22A3, AP2B1, PDE1A, CASZ1, H2AC14, CYFIP2, LOC391322, RPS20, C11orf96, RARS2, CUL4B, SYNGAP1, NID2, HCN1, ANKHD1, PRDX6, RPL7A, RPL10

Column: NIHMS1703002-supplement-Supplementary_Tables.xlsx-Table_S5-Unnamed_16
Caption: clinically and histopathologically unremarkable donors of both sexes across fetal development (Fig. 1b and **Supplementary Tables 1**)
Genes (20): PRSS3, NSUN6, SLC9A7, MECOM, CRTAP, MRPS23, MLC1, SDHC, SAE1, DDX31, TCF3, MTMR2, COL3A1, ABCB4, DKC1, H2AC11, DNALI1, PCDHGC4, KIFC1, HNRNPA1

Column: NIHMS1703002-supplement-Supplementary_Tables.xlsx-Table_S5-Unnamed_17
Caption: clinically and histopathologically unremarkable donors of both sexes across fetal development (Fig. 1b and **Supplementary Tables 1**)
Genes (19): SAMD8, WRNIP1, RPL11, H3C10, RPS17, SPAST, LSM14A, OLFML3, SALL1, NUMA1, VIM, ZNF503, NEUROD4, ST18, GPBP1, DOCK3, MRPL40, DLGAP5, PAFAH1B1

Column: NIHMS1703002-supplement-Supplementary_Tables.xlsx-Table_S5-Unnamed_18
Caption: clinically and histopathologically unremarkable donors of both sexes across fetal development (Fig. 1b and **Supplementary Tables 1**)
Genes (19): EVI5L, SEMA7A, TPBG, MAML1, DDX18, SPMIP6, ITGB5, RPS27A, H2BC15, CDC45, OGN, TMEM63B, NUP188, NPM1, NBN, ZNF506, VANGL2, ZNF93, TDRD7

Column: NIHMS1703002-supplement-Supplementary_Tables.xlsx-Table_S5-Unnamed_19
Caption: clinically and histopathologically unremarkable donors of both sexes across fetal development (Fig. 1b and **Supplementary Tables 1**)
Genes (18): WDHD1, RPL37A, LMO3, KIAA1549L, PRR13, ADCY8, GCN1, ATP2B2, LUM, SHTN1, SMARCAL1, SRSF9, UNG, TET1, HOXA2, PPIA, WNT2B, EEF1A1

Column: NIHMS1703002-supplement-Supplementary_Tables.xlsx-Table_S5-Unnamed_20
Caption: clinically and histopathologically unremarkable donors of both sexes across fetal development (Fig. 1b and **Supplementary Tables 1**)
Genes (20): SLIT2, CRB2, ZNF430, BRAF, PTPN5, PHB2, TMEM94, COLEC12, KIAA0586, RPL23A, IL10RB, GLUD1, HNRNPLL, ATP2A2, DEK, KCNH5, H2AC13, TPT1, FBXL2, GRN

Column: NIHMS1703002-supplement-Supplementary_Tables.xlsx-Table_S5-Unnamed_21
Caption: clinically and histopathologically unremarkable donors of both sexes across fetal development (Fig. 1b and **Supplementary Tables 1**)
Genes (20): MFGE8, NAP1L1, KIFAP3, H2BC5, CIAO1, TEX15, NEFM, TCEAL1, SART1, PSENEN, RPL37, DDX47, BGN, NDUFV3, MELK, ATP9A, DCT, TSPAN9, BAIAP3, PHIP

Column: NIHMS1703002-supplement-Supplementary_Tables.xlsx-Table_S5-Unnamed_22
Caption: clinically and histopathologically unremarkable donors of both sexes across fetal development (Fig. 1b and **Supplementary Tables 1**)
Genes (19): CNOT3, H3C11, ATP6V1H, TRIM28, EIF3E, CD248, DEPDC5, ZNF708, PLCH2, BMPR1A, STX1B, HOXB2, GAD1, TNFRSF19, HTRA1, TSN, APOL4, MCM7, MAML2

Column: NIHMS1703002-supplement-Supplementary_Tables.xlsx-Table_S5-Unnamed_23
Caption: clinically and histopathologically unremarkable donors of both sexes across fetal development (Fig. 1b and **Supplementary Tables 1**)
Genes (19): NACA, BMPR2, TMEM98, MLH1, H2BC11, KIF23, RSPO3, SPOCK3, COL6A3, TFG, KIF3C, XRN1, GABRB1, ZNF146, TPPP3, ELK3, ATP2B4, SPINDOC, SEMA4G

Column: NIHMS1703002-supplement-Supplementary_Tables.xlsx-Table_S5-Unnamed_24
Caption: clinically and histopathologically unremarkable donors of both sexes across fetal development (Fig. 1b and **Supplementary Tables 1**)
Genes (18): SF3A3, ZNF254, RNASE1, FNDC3B, PGAM1, CKAP2L, ZNF98, ERGIC3, NECAB2, IGFBP5, AP3D1, HOXB4, PDLIM5, C3, EPCAM, APEX1, CCDC14, MRPL51

Column: NIHMS1703002-supplement-Supplementary_Tables.xlsx-Table_S5-Unnamed_25
Caption: clinically and histopathologically unremarkable donors of both sexes across fetal development (Fig. 1b and **Supplementary Tables 1**)
Genes (20): PAIP2, H2AC12, GPC6, TSPAN33, RTTN, PCOLCE, ANP32A, CSRP2, GMPS, SLC23A2, CSGALNACT1, MED12, SEC23A, HSPG2, SVBP, PPP2R5B, FRY, NUF2, NME4, PHF6

Column: NIHMS1703002-supplement-Supplementary_Tables.xlsx-Table_S5-Unnamed_26
Caption: clinically and histopathologically unremarkable donors of both sexes across fetal development (Fig. 1b and **Supplementary Tables 1**)
Genes (19): ZNF845, NOP56, AGAP2, SEC24D, ZFHX4, PUM1, CACHD1, RPS11, KIF15, MMP2, TAF15, H2BC21, PDHX, HOXB3, USP32, TIA1, UTP14A, FAH, BTG3

Column: NIHMS1703002-supplement-Supplementary_Tables.xlsx-Table_S5-Unnamed_27
Caption: clinically and histopathologically unremarkable donors of both sexes across fetal development (Fig. 1b and **Supplementary Tables 1**)
Genes (20): HJURP, TIMM8B, LRIG3, DNM3, RAF1, FSTL1, TMEM145, HTATSF1, MCMBP, SRSF6, SEMA6A, RPS10, RPS21, ADH5, CCND1, GABRG2, ABL1, SCRG1, H3C12, ANXA1

Column: NIHMS1703002-supplement-Supplementary_Tables.xlsx-Table_S5-Unnamed_28
Caption: clinically and histopathologically unremarkable donors of both sexes across fetal development (Fig. 1b and **Supplementary Tables 1**)
Genes (18): XPC, RPLP0, ITIH2, OMG, CENPE, SDHAF4, EOMES, DNAJB2, PLK3, ODC1, EZR, HES1, ID3, TNPO2, SNRPD3, ZNF92, SYNM, ATXN10

Column: NIHMS1703002-supplement-Supplementary_Tables.xlsx-Table_S5-Unnamed_29
Caption: clinically and histopathologically unremarkable donors of both sexes across fetal development (Fig. 1b and **Supplementary Tables 1**)
Genes (19): ATAT1, NCKAP5, ZNF675, RPL8, ELN, SF1, ITM2A, HMGB2, ARG2, CEP112, DGKB, DECR1, ACBD5, RPL35, ANKFN1, POLA2, PLXNB2, UGDH, FANCL

Column: NIHMS1703002-supplement-Supplementary_Tables.xlsx-Table_S5-Unnamed_30
Caption: clinically and histopathologically unremarkable donors of both sexes across fetal development (Fig. 1b and **Supplementary Tables 1**)
Genes (19): CNBP, RALGPS1, RPL34, DHRS3, TUBA1B, H2BC9, TULP3, PTS, SSBP3, ADAP1, ENY2, EXOSC10, GNAI2, CFH, PDGFC, P2RX5, TIMELESS, ZNF680, ADGRG2

Column: NIHMS1703002-supplement-Supplementary_Tables.xlsx-Table_S5-Unnamed_31
Caption: clinically and histopathologically unremarkable donors of both sexes across fetal development (Fig. 1b and **Supplementary Tables 1**)
Genes (19): ADGRL1, LRIG1, SLC38A5, H2BC3, HNRNPH3, FUCA1, GALNT17, EIF2AK4, FGFR4, SERINC5, GMPR, TMEM170A, MAGOH, CCNB1, RPL24, EEF2KMT, RBM15, ZFP62, UBE2N

Column: NIHMS1703002-supplement-Supplementary_Tables.xlsx-Table_S5-Unnamed_32
Caption: clinically and histopathologically unremarkable donors of both sexes across fetal development (Fig. 1b and **Supplementary Tables 1**)
Genes (18): HAPSTR1, PPIH, FANCC, BOLA3, GTSE1, HADHA, MEST, AP3B2, DDX25, PTPRU, CYP1B1, NEFL, ZCCHC17, RPS15A, SIRT2, PRP4K, EML1, NDST3

Column: NIHMS1703002-supplement-Supplementary_Tables.xlsx-Table_S5-Unnamed_33
Caption: clinically and histopathologically unremarkable donors of both sexes across fetal development (Fig. 1b and **Supplementary Tables 1**)
Genes (20): FOXJ1, SLC8B1, SRSF11, ECT2, RPL9, SLC4A2, H4C9, CFL1, FN1, RPLP1, MTPN, HBEGF, OPA1, PSD, OTX2, FGFR2, MRPL37, AQP4, STS, ADD1

Column: NIHMS1703002-supplement-Supplementary_Tables.xlsx-Table_S5-Unnamed_34
Caption: clinically and histopathologically unremarkable donors of both sexes across fetal development (Fig. 1b and **Supplementary Tables 1**)
Genes (19): ZNF429, COL6A2, SUCLA2, DNAAF5, FARS2, DCTN5, PCDHGA4, KIF20A, PRDM6, POLDIP3, ZNF286A, UBE2E2, TUBB2B, H4C14, THBS3, NDRG2, CALCB, PLIN2, COL28A1

Column: NIHMS1703002-supplement-Supplementary_Tables.xlsx-Table_S5-Unnamed_35
Caption: clinically and histopathologically unremarkable donors of both sexes across fetal development (Fig. 1b and **Supplementary Tables 1**)
Genes (20): CARD19, YY1AP1, GATM, GLE1, GNPTAB, H4C15, MSH5, SLC35D1, NDUFS2, DPYD, PCDHA1, CRABP2, KLK4, ACTN1, ENOSF1, POGLUT2, DGKD, TMEM97, S100A11, CYFIP1

Column: NIHMS1703002-supplement-Supplementary_Tables.xlsx-Table_S5-Unnamed_36
Caption: clinically and histopathologically unremarkable donors of both sexes across fetal development (Fig. 1b and **Supplementary Tables 1**)
Genes (20): TTK, SCMH1, ENPP2, TTI1, INPPL1, GADD45G, LAMA2, OSTC, ZNF730, RAN, ZNF43, POLR2H, BCKDK, NECAP1, CYCS, H2AC21, TNIP1, OTUD7A, CALD1, MYO16

Column: NIHMS1703002-supplement-Supplementary_Tables.xlsx-Table_S5-Unnamed_37
Caption: clinically and histopathologically unremarkable donors of both sexes across fetal development (Fig. 1b and **Supplementary Tables 1**)
Genes (20): PCDHGA10, A2M, DENND4C, CDC20, SRSF7, TAOK2, ZNF714, H2BC18, GJD2, AGPS, RPS25, PRPF19, PRODH, COL22A1, ROR1, UCHL1, PTPRM, NOTCH1, AAGAB, TGS1

Column: NIHMS1703002-supplement-Supplementary_Tables.xlsx-Table_S5-Unnamed_38
Caption: clinically and histopathologically unremarkable donors of both sexes across fetal development (Fig. 1b and **Supplementary Tables 1**)
Genes (20): BLMH, DPYSL5, H4C3, ZNF8, SEC63, H2AC7, RPS10-NUDT3, CENPF, EBPL, FBN1, MMP24, SNCA, SV2C, SLC25A4, UHRF2, CCNG1, PCGF2, GPC4, GMFB, RPS19

Column: NIHMS1703002-supplement-Supplementary_Tables.xlsx-Table_S5-Unnamed_39
Caption: clinically and histopathologically unremarkable donors of both sexes across fetal development (Fig. 1b and **Supplementary Tables 1**)
Genes (19): NCAPD2, EGFR, H2BC14, KLC2, NOP53, TMEM160, MAP6, WSB2, PKNOX2, SIN3A, RASGEF1C, LARGE1, KCNT2, ILDR2, CCT3, RB1, SAR1A, DNMT3A, KDM5A

Column: NIHMS1703002-supplement-Supplementary_Tables.xlsx-Table_S5-Unnamed_40
Caption: clinically and histopathologically unremarkable donors of both sexes across fetal development (Fig. 1b and **Supplementary Tables 1**)
Genes (20): HSD11B2, FUS, ZNF761, CCAR1, C18orf32, GRM8, ATP5MJ, PPP3CB, ADCY2, RAB13, SUZ12, SPAG5, IL11RA, AURKA, MAF, ARL8B, COL4A1, EIF4G3, ARHGAP23, SRSF2

Column: NIHMS1703002-supplement-Supplementary_Tables.xlsx-Table_S5-Unnamed_41
Caption: clinically and histopathologically unremarkable donors of both sexes across fetal development (Fig. 1b and **Supplementary Tables 1**)
Genes (20): RFC1, SYMPK, KIF18A, B4GALNT1, ROBO3, ADAMTS18, NUP98, GABRA1, SLC4A4, H3C13, ZNF681, ZFAND2A, PLXND1, CLEC3B, FAM169A, HBP1, PCBP4, RPS14, CERS2, RNF10

Column: NIHMS1703002-supplement-Supplementary_Tables.xlsx-Table_S5-Unnamed_42
Caption: clinically and histopathologically unremarkable donors of both sexes across fetal development (Fig. 1b and **Supplementary Tables 1**)
Genes (20): PCDHGA3, SVIL, LZIC, H2AC19, ARPC3, LLGL1, XPO4, WEE1, PARP1, CDH10, PNPLA2, ADNP, OLFML1, TSC1, RTN3, RUVBL2, RPS13, LCAT, CDK5RAP3, CLCN4

Column: NIHMS1703002-supplement-Supplementary_Tables.xlsx-Table_S5-Unnamed_43
Caption: clinically and histopathologically unremarkable donors of both sexes across fetal development (Fig. 1b and **Supplementary Tables 1**)
Genes (18): COX20, RPL15, PCDHGA5, COL18A1, PSMD3, PRPF4, NTRK2, ARHGAP11B, LMNB1, STAU1, SPARC, RBMX2, H2AC18, SIPA1L2, IGDCC3, EIF3D, CLUL1, EFHD2

Column: NIHMS1703002-supplement-Supplementary_Tables.xlsx-Table_S5-Unnamed_44
Caption: clinically and histopathologically unremarkable donors of both sexes across fetal development (Fig. 1b and **Supplementary Tables 1**)
Genes (19): AP1S2, APTX, FANCI, CRYAB, CTHRC1, MAPK8IP2, RHOBTB3, CXADR, ATP5F1E, PRKD3, LRRN1, SPNS2, CPSF6, PSMD4, SERPINI1, DDIT4, SMAD5, TYROBP, SEC24B

Column: NIHMS1703002-supplement-Supplementary_Tables.xlsx-Table_S5-Unnamed_45
Caption: clinically and histopathologically unremarkable donors of both sexes across fetal development (Fig. 1b and **Supplementary Tables 1**)
Genes (20): COQ8A, STXBP1, ACVR1, RPL12, CEP55, H4C8, PDGFRA, TMPO, GNAZ, ATF6B, OSTM1, BRD8, CIZ1, GLUL, NEDD9, UXT, RAPGEF4, SDF4, NADK2, POLR3A

Column: NIHMS1703002-supplement-Supplementary_Tables.xlsx-Table_S5-Unnamed_46
Caption: clinically and histopathologically unremarkable donors of both sexes across fetal development (Fig. 1b and **Supplementary Tables 1**)
Genes (19): SLC25A39, WASF1, EPS8, CHTF18, ADCY1, H2AC15, PLPPR1, ELOVL4, DLG4, MGP, KRABD4, NDUFA12, PPP4R4, RPS3, DNAJC9, PRC1, PPP6R3, UBAC2, TLE3

Column: NIHMS1703002-supplement-Supplementary_Tables.xlsx-Table_S5-Unnamed_47
Caption: clinically and histopathologically unremarkable donors of both sexes across fetal development (Fig. 1b and **Supplementary Tables 1**)
Genes (19): ZNF195, ELMOD1, ANOS1, EYS, DTL, EFNB3, RAB18, OR4N4, PSME2, PCDHGA6, HSP90B1, UBE4B, CCSER2, NAV2, CBX2, GCSH, SF3A2, RPLP2, PLP2

Column: NIHMS1703002-supplement-Supplementary_Tables.xlsx-Table_S5-Unnamed_48
Caption: clinically and histopathologically unremarkable donors of both sexes across fetal development (Fig. 1b and **Supplementary Tables 1**)
Genes (17): STOX2, DRAXIN, CALM2, SEPTIN10, SEMA6B, ZNF626, DAB1, CDCA8, S1PR1, VWF, KLHL24, CAPRIN1, PLA2G7, SLC20A2, SLC19A1, LIG1, DYNLT1

Column: NIHMS1703002-supplement-Supplementary_Tables.xlsx-Table_S5-Unnamed_49
Caption: clinically and histopathologically unremarkable donors of both sexes across fetal development (Fig. 1b and **Supplementary Tables 1**)
Genes (19): BRCA1, FANCE, RANBP2, HMOX1, CENATAC, PRKCG, IRX2, HYCC1, KIF14, SUN1, NSMCE1, VPS53, SULF1, KIRREL3, ARFGEF3, GNL2, CCDC88C, RPL6, NDUFAF6

Column: NIHMS1703002-supplement-Supplementary_Tables.xlsx-Table_S5-Unnamed_50
Caption: clinically and histopathologically unremarkable donors of both sexes across fetal development (Fig. 1b and **Supplementary Tables 1**)
Genes (18): TBC1D9, RPL21, HDGFL2, CTDSPL2, FNBP4, PIEZO2, KCNMA1, YBX3, CMTM7, ZNF253, CHEK1, RRP36, PTCHD1, PCDH1, RSPO2, FANCD2, TALDO1, TMEM131L

Column: NIHMS1703002-supplement-Supplementary_Tables.xlsx-Table_S5-Unnamed_51
Caption: clinically and histopathologically unremarkable donors of both sexes across fetal development (Fig. 1b and **Supplementary Tables 1**)
Genes (19): TRPS1, RPA1, LMNB2, LITAF, EIF4H, COXFA4, RRM2, FTL, NDUFAF5, HDDC2, FBXO10, RPS4X, CARMIL1, CHAMP1, RUSC1, CTNNAL1, PSMB8, ODF2, RAPGEF5

Column: NIHMS1703002-supplement-Supplementary_Tables.xlsx-Table_S5-Unnamed_52
Caption: clinically and histopathologically unremarkable donors of both sexes across fetal development (Fig. 1b and **Supplementary Tables 1**)
Genes (18): TAMALIN, ARHGAP11A, UNC79, EIF3H, MSX2, H2AX, ZNF358, ZNF724, FCGR1A, ZNF28, PODXL2, TCTN3, KLF6, LPAR6, METAP2, ADAMTS16, PLCG1, HPCA

Column: NIHMS1703002-supplement-Supplementary_Tables.xlsx-Table_S5-Unnamed_53
Caption: clinically and histopathologically unremarkable donors of both sexes across fetal development (Fig. 1b and **Supplementary Tables 1**)
Genes (19): DNAJC2, SART3, TSPYL1, RPS3A, INTS8, SCOC, ABR, CRB1, FRRS1L, GCLC, GFAP, PTGDS, MRPL9, AKR7A2, SF3B3, IQGAP2, HES4, C19orf12, RRM1

Column: NIHMS1703002-supplement-Supplementary_Tables.xlsx-Table_S5-Unnamed_54
Caption: clinically and histopathologically unremarkable donors of both sexes across fetal development (Fig. 1b and **Supplementary Tables 1**)
Genes (17): G3BP1, THOC5, PRPF38A, BUB1B, WNT11, TMCO1, IKBKG, SIAE, TRIM67, AGAP1, PHF19, ZFP36L2, SYT16, SYNJ2, H2AC6, RPL28, PDZD8

Column: NIHMS1703002-supplement-Supplementary_Tables.xlsx-Table_S5-Unnamed_55
Caption: clinically and histopathologically unremarkable donors of both sexes across fetal development (Fig. 1b and **Supplementary Tables 1**)
Genes (18): SDHD, PCDHGA12, CBFB, GFUS, HMGN2, PAXBP1, LPAR3, WIPI1, TAB3, DLG3, EXOSC2, TUSC3, FBXO42, TYMS, GDPD2, CD68, CWC27, DIAPH1

Column: NIHMS1703002-supplement-Supplementary_Tables.xlsx-Table_S5-Unnamed_56
Caption: clinically and histopathologically unremarkable donors of both sexes across fetal development (Fig. 1b and **Supplementary Tables 1**)
Genes (18): SECISBP2L, PCDHGC5, SCAF11, SND1, APCDD1, FZD7, TAB2, RP9, IMPDH2, LAMTOR2, SLC38A3, ZBTB37, DHX9, H3C4, DAPL1, PDHB, SCN3A, ATAD2

Column: NIHMS1703002-supplement-Supplementary_Tables.xlsx-Table_S5-Unnamed_57
Caption: clinically and histopathologically unremarkable donors of both sexes across fetal development (Fig. 1b and **Supplementary Tables 1**)
Genes (17): YARS1, CACNB1, PLCE1, RPS12, STON1-GTF2A1L, CKS2, FLNB, NSD2, WDR7, RPS5, CHD6, LAMA4, H2BC26, PTMS, PNOC, CSNK1D, XPA

Column: NIHMS1703002-supplement-Supplementary_Tables.xlsx-Table_S5-Unnamed_58
Caption: clinically and histopathologically unremarkable donors of both sexes across fetal development (Fig. 1b and **Supplementary Tables 1**)
Genes (17): UNC13A, CRABP1, ZNF587B, ADCYAP1R1, CLIP1, ZNF439, PRMT5, CCNL1, ZWINT, STT3A, PREX1, RPL27A, H3C15, SDHA, DTNBP1, TPST1, ROBO2

Column: NIHMS1703002-supplement-Supplementary_Tables.xlsx-Table_S5-Unnamed_59
Caption: clinically and histopathologically unremarkable donors of both sexes across fetal development (Fig. 1b and **Supplementary Tables 1**)
Genes (17): STRBP, H3C14, UBE2C, PHF3, ZNF512B, DNAJC19, CAD, SYF2, SMS, EIF2S3, ERV3-1, HEY1, CKMT1A, NBPF11, FLVCR2, IRX1, C4A

Column: NIHMS1703002-supplement-Supplementary_Tables.xlsx-Table_S5-Unnamed_60
Caption: clinically and histopathologically unremarkable donors of both sexes across fetal development (Fig. 1b and **Supplementary Tables 1**)
Genes (16): PCDHGA9, H3C7, FNDC3A, THOC1, ARL6IP4, CACNA1A, C4B_2, EXO1, ZEB1, CLEC18C, CSNK1G2, STAU2, PEDS1-UBE2V1, OST4, VIPAS39, RBP1

Column: NIHMS1703002-supplement-Supplementary_Tables.xlsx-Table_S5-Unnamed_61
Caption: clinically and histopathologically unremarkable donors of both sexes across fetal development (Fig. 1b and **Supplementary Tables 1**)
Genes (18): ITCH, SERF2, CCNA2, RAB34, ELF2, CABP7, C4B, SLC35B1, ARL2BP, NFASC, DDAH2, NUP85, EPB41, TM2D3, NCDN, SNRPN, TSHZ1, AIFM1

Column: NIHMS1703002-supplement-Supplementary_Tables.xlsx-Table_S5-Unnamed_62
Caption: clinically and histopathologically unremarkable donors of both sexes across fetal development (Fig. 1b and **Supplementary Tables 1**)
Genes (17): ZNF273, SIK3, THSD7B, ZNF492, KIDINS220, SEC61G, MCM8, SCN1A, ROCK1, EIF4G1, PON2, LOC728392, CCNK, RPL29, PKN2, MED25, GNAO1

Column: NIHMS1703002-supplement-Supplementary_Tables.xlsx-Table_S5-Unnamed_63
Caption: clinically and histopathologically unremarkable donors of both sexes across fetal development (Fig. 1b and **Supplementary Tables 1**)
Genes (16): ATP6AP1, CRKL, VIPR2, TOMM40L, INPP4A, IGSF3, SREK1, FAT2, XPO1, HADH, DLL1, PRIM1, MOV10, MAF1, USF2, RPS9

Column: NIHMS1703002-supplement-Supplementary_Tables.xlsx-Table_S5-Unnamed_64
Caption: clinically and histopathologically unremarkable donors of both sexes across fetal development (Fig. 1b and **Supplementary Tables 1**)
Genes (18): NOAZFP, PPP1R1B, KIF22, SMARCD3, PLTP, AP2M1, DDX19B, FMNL3, DDX46, CENPW, ATP2C1, ECHDC2, H4C4, PFKM, PCCB, EEF1A2, B3GALNT1, NSA2

Column: NIHMS1703002-supplement-Supplementary_Tables.xlsx-Table_S5-Unnamed_65
Caption: clinically and histopathologically unremarkable donors of both sexes across fetal development (Fig. 1b and **Supplementary Tables 1**)
Genes (18): PAX6, TBC1D7, NSD1, MAP1B, CEMIP2, CAMTA2, KIF21A, NDP, ARHGAP31, KCNC3, DNER, UBA52, MCM3, PKN1, ISYNA1, RPIA, TUBB3, DCDC1

Column: NIHMS1703002-supplement-Supplementary_Tables.xlsx-Table_S5-Unnamed_66
Caption: clinically and histopathologically unremarkable donors of both sexes across fetal development (Fig. 1b and **Supplementary Tables 1**)
Genes (18): XRN2, AIP, HSP90AB1, MGST3, ADSL, NCAPG2, FSTL4, GNPTG, ABCF3, SPC24, PHTF1, MTUS2, TRIB2, PKM, PDIA4, MFAP4, CNTN1, HSD17B11

Column: NIHMS1703002-supplement-Supplementary_Tables.xlsx-Table_S5-Unnamed_67
Caption: clinically and histopathologically unremarkable donors of both sexes across fetal development (Fig. 1b and **Supplementary Tables 1**)
Genes (17): AMOTL1, TGFB3, POLR1H, IL1RAPL1, MCM6, GBF1, CCZ1B, CHSY1, PSIP1, KHDRBS3, H4C5, CDS1, ZNF736, RPL35A, VCL, NKAIN4, ELP5

Column: NIHMS1703002-supplement-Supplementary_Tables.xlsx-Table_S5-Unnamed_68
Caption: clinically and histopathologically unremarkable donors of both sexes across fetal development (Fig. 1b and **Supplementary Tables 1**)
Genes (18): HNRNPDL, ATP13A1, CDHR1, RPL36, DYNC2I2, NHP2, GNB5, CHL1, NUP58, ADGRG1, DNM1L, SPON1, NKTR, PCDHGB3, FBXO5, TOMM5, PKN3, INTS15

Column: NIHMS1703002-supplement-Supplementary_Tables.xlsx-Table_S5-Unnamed_69
Caption: clinically and histopathologically unremarkable donors of both sexes across fetal development (Fig. 1b and **Supplementary Tables 1**)
Genes (15): AKR1A1, SPATA17, DPP6, NIPSNAP2, SYT13, MKI67, NEK2, DENND2B, SLC17A5, MIIP, CEP97, VAMP5, ITFG1, ZNF141, HNRNPA0

Column: NIHMS1703002-supplement-Supplementary_Tables.xlsx-Table_S5-Unnamed_70
Caption: clinically and histopathologically unremarkable donors of both sexes across fetal development (Fig. 1b and **Supplementary Tables 1**)
Genes (17): NASP, HFE, ITGB8, MAN1C1, KHDRBS2, TMX4, SETDB1, SLC32A1, IGF2BP3, CHEK2, KPNA3, PCDHGB2, TUBB, CIT, CEBPZ, SLC6A9, PRKAR1A

Column: NIHMS1703002-supplement-Supplementary_Tables.xlsx-Table_S5-Unnamed_71
Caption: clinically and histopathologically unremarkable donors of both sexes across fetal development (Fig. 1b and **Supplementary Tables 1**)
Genes (17): FEM1B, KITLG, CDC42EP4, AKAP6, HOMER1, GPX7, EPB41L4A, FRMD4B, RAD23B, PCDHGA7, HSPA9, PICK1, PUS1, ERC1, STAC, HES6, H2AZ2

Column: NIHMS1703002-supplement-Supplementary_Tables.xlsx-Table_S5-Unnamed_72
Caption: clinically and histopathologically unremarkable donors of both sexes across fetal development (Fig. 1b and **Supplementary Tables 1**)
Genes (18): PCBP2, PUF60, ROBO1, NEMF, CCDC80, MEGF9, PTBP1, TP53BP2, P4HA2, DOCK1, TECR, TMEM43, KLHL7, GAS1, EIF4B, GOT1, RAPGEF2, APLP1

Column: NIHMS1703002-supplement-Supplementary_Tables.xlsx-Table_S5-Unnamed_73
Caption: clinically and histopathologically unremarkable donors of both sexes across fetal development (Fig. 1b and **Supplementary Tables 1**)
Genes (16): NXF1, MRPS22, PPP1R13B, SKP2, KRT18, ABHD16A, COL9A2, CASK, POLR3B, VRK2, DNAAF2, GABRB2, NEUROD6, XRCC6, IFITM2, CCNL2

Column: NIHMS1703002-supplement-Supplementary_Tables.xlsx-Table_S5-Unnamed_74
Caption: clinically and histopathologically unremarkable donors of both sexes across fetal development (Fig. 1b and **Supplementary Tables 1**)
Genes (17): MYO1B, ATF4, UNC5C, PSMC4, RAD51, RPS7, MGST1, TAP2, RANBP1, ATP9B, SAMD14, WDR76, FBLN5, ATP8A2, CTDSP2, PLCD3, ALG5

Column: NIHMS1703002-supplement-Supplementary_Tables.xlsx-Table_S5-Unnamed_75
Caption: clinically and histopathologically unremarkable donors of both sexes across fetal development (Fig. 1b and **Supplementary Tables 1**)
Genes (17): LBR, FLRT3, SON, H2AC8, CD81, ASPM, ALDH18A1, GLT8D1, PGK1, BCAN, SYN2, MT1X, CBFA2T2, QSER1, ANO6, BPTF, KCNS2

Column: NIHMS1703002-supplement-Supplementary_Tables.xlsx-Table_S5-Unnamed_76
Caption: clinically and histopathologically unremarkable donors of both sexes across fetal development (Fig. 1b and **Supplementary Tables 1**)
Genes (18): CNOT12, RPL32, ZNF431, MSN, BRMS1L, PLK4, CCDC85A, NHSL1, SPDL1, IFT25, PCCA, CYYR1, GNB1, H3C1, MRPL45, NPC2, PNN, PES1

Column: NIHMS1703002-supplement-Supplementary_Tables.xlsx-Table_S5-Unnamed_77
Caption: clinically and histopathologically unremarkable donors of both sexes across fetal development (Fig. 1b and **Supplementary Tables 1**)
Genes (17): KCNJ2, PCDHB15, CDKL2, FRZB, UQCC5, FMC1-LUC7L2, FAR2, UBQLN2, POLA1, UNC45A, VCAN, WRN, BLM, PCDHGB6, EXOC4, MRAP2, COX4I1

Column: NIHMS1703002-supplement-Supplementary_Tables.xlsx-Table_S5-Unnamed_78
Caption: clinically and histopathologically unremarkable donors of both sexes across fetal development (Fig. 1b and **Supplementary Tables 1**)
Genes (18): FAF1, PACS2, ZNF443, WRAP53, GFM1, CAMK2B, HS3ST3B1, DHX8, CDO1, KIF3A, SMO, AFG3L2, TMEM255B, PPIB, GPHN, PMS2, ZNF397, RPSA

Column: NIHMS1703002-supplement-Supplementary_Tables.xlsx-Table_S5-Unnamed_79
Caption: clinically and histopathologically unremarkable donors of both sexes across fetal development (Fig. 1b and **Supplementary Tables 1**)
Genes (16): TRAFD1, COMTD1, RAB11B, PARP4, MYT1, GJA1, HERC3, DDX56, CHN1, SPON2, NDUFV2, TMSB15A, POLG2, RUMY3, BAP1, CLSPN

Column: NIHMS1703002-supplement-Supplementary_Tables.xlsx-Table_S5-Unnamed_80
Caption: clinically and histopathologically unremarkable donors of both sexes across fetal development (Fig. 1b and **Supplementary Tables 1**)
Genes (17): RUMY1, DCLK1, FBN2, ZNF493, SNCB, PTOV1, LTC4S, APOD, NGDN, HSPD1, CLK1, RUSC2, RRM2, STOML2, E2F5, CRIP2, FAP

Column: NIHMS1703002-supplement-Supplementary_Tables.xlsx-Table_S5-Unnamed_81
Caption: clinically and histopathologically unremarkable donors of both sexes across fetal development (Fig. 1b and **Supplementary Tables 1**)
Genes (18): AJAP1, AIDA, CAMK4, CCDC8, SACK1D, GSTM2, MTMR7, UBB, SDC2, DDX10, GDI2, ZNF551, PCDHGA2, NDUFS4, CEPT1, IGF1, DBNL, TRAP1

Column: NIHMS1703002-supplement-Supplementary_Tables.xlsx-Table_S5-Unnamed_82
Caption: clinically and histopathologically unremarkable donors of both sexes across fetal development (Fig. 1b and **Supplementary Tables 1**)
Genes (16): SMARCA5, STXBP3, NRM, GPRC5B, GTF2IRD1, BOD1L1, GRAMD1B, MCM10, PCDHGB4, ERH, ADGRL3, SELENON, RUMY4, GOT2, PARK7, PDE11A
